Gene lists read by software from the paper's tables and supplementary files (Rummagene). Names were converted to human gene symbols, whatever the organism studied; row order is not kept.

Genes (21): SLC1A1, MOXD1, DKK2, PLK2, SLC6A2, PPP2R2C, IGF2, GABRB3, SLC18A1, MAOA, SLC18A3, GAD1, CORIN, SGK1, DBH, DDC, GRM8, DRD2, HTR1E, HTR2B, CHRM2
Column: ddx294.nxml--Gene
Caption: catecholamines and glutamate. These included dopa decarboxylase (DDC), VMAT1 and dopamine β hydroxylase (DBH) (**Table 2**)  Top up and down regulated mRNA targets in DD cells when compared to WT cells irrespective of miRNAsDown regulatedMOXD1CORINGABRB3PPP2R2CHTR2BDKK2SGK1SLC18A3GAD1GRM8CHRM2PLK2MAOAUp regulatedDDCIGF2MIR143HGDBH-AS1SLC18A1HTR1EDBHSLC6A2SLC1A1DRD2

Paper: PMC5886150
